Paper: PMC2151062
Gene lists read by software from the paper's tables and supplementary files (Rummagene). Names were converted to human gene symbols, whatever the organism studied; row order is not kept.

Column: 1475-2891-6-29.nxml--Gene_symbol
Caption: out using a Sequenom Mass Array system. Variants of 19 genes were tested (Table **2**)  Genes and polymorphisms tested in the nutrigenetic patient groupACEAPOC3CBSCETPCOL1A1GSTM1GSTP1GSTT1IL6LPLMTRRMTHFRMTRNOS3PPARGSOD2SOD3TNFαVDR
Genes (18): ACE APOC3 CBS CETP COL1A1 GSTM1 GSTP1 GSTT1 IL6 LPL MTHFR MTR MTRR NOS3 PPARG SOD2 SOD3 VDR
